Paper: PMC10265090
Source: Rummagene, which extracts columns of genes from supplementary tables. Genes are given as human symbols even where the study used another organism, and not in the table's order.

Column: ADVS-10-2206813-s003.pdf-5-Site
Caption: MtCas6,[ 20 ] PfCas6,[ 21 ] and PaCsf5[ 22 ] (Figure 1a and Table **S1**)  Supporting Information  Click here for additional data file
Genes (9): KRAS, NFKB1, RAF1, NF1, F8, PPIB, SMN1, FANCC, NF2

Column: ADVS-10-2206813-s001.xlsx-Supplementary_Data_7-Unnamed_1
Caption: phylogenetic tree of ten representative Cas proteins from each type or subtype of Class **1**  Supporting Information  Click here for additional data file
Genes (8): NF1, NF2, RAF1, NFKB1, PPIB, SMN1, F8, KRAS
